Gene lists read by software from the paper's tables and supplementary files (Rummagene). Names were converted to human gene symbols, whatever the organism studied; row order is not kept.

Genes (9): OPN1SW, RCVRN, PDE6H, NETO1, PAX6, NR2E3, ONECUT2, RLBP1, NRL
Column: supplement_pdf_ddag107.pdf-0-Gene

Paper: PMC13669955
